Paper: PMC9389544 (part 1 of 2)
Gene lists read by software from the paper's tables and supplementary files (Rummagene). Names were converted to human gene symbols, whatever the organism studied; row order is not kept.

Column: DataSheet_2.xlsx-Table_S4-Table_S4_Identification_of_673_specific_molecules_for_quiescent_subtype
Caption: Click here for additional data file
Genes (591): CIDEC, PPIA, PPP1R14D, CKMT1A, FKBP2, CTSE, LDHD, GDPD3, TUBB2A, SLC10A3, DDR1, ACER2, PHLDA2, PPP1R11, KLC4, CKMT1B, CAPN15, PRDX5, EPB41L1, F3, IRX2, PRR15, CLDN7, COX4I1, FBLIM1, MT1G, SLPI, PRR13, SRC, ADTRP, SLC39A4, CDC42BPG, SPTSSB, SPNS2, LSR, FUT3, THEM6, MIA, COPE, TMPRSS2, RHOC, INAVA, RABAC1, IDH3G, SHARPIN, FUT6, SLC35C1, OCEL1, S100A6, RAC1, TRIM15, B3GNT3, IL17RE, NBL1, GGT6, B4GALNT3, PRKCD, ESRP1, BCAR1, TCEA3, MDFI, GDF15, CPTP, SLC2A10, RASEF, TALDO1, MT1M, CPS1, MAPK3, UQCRQ, SMIM31, SLC44A4, JPT1, TSPAN15, CIB1, KIF3B, CYSTM1, TMCO1, SGSM3, CRB3, PPP1R16A, HDGF, RAB25, PKP3, SOX21, ITPKC, NECTIN2, PALM3, ACSS2, GIPC1, EFNB1, ADAP1, ANG, CDS1, GAK, NR2F6, GATA6, CAPN5, NAPRT, RNPEPL1, EEIG1, RILP, TMEM208, TMEM171, MT1H, VSIR, LMAN2, ALDH3B1, RBM47, PRRX2, FABP1, ZC3H3, CLDN3, MVP, TTC22, ESRP2, SSU72, CDHR2, MROH1, TMEM214, TRNP1, TRPM4, CDC42EP5, PIM3, PNPLA2, ERP44, LAMTOR2, ANXA10, CYP3A5, CYP4F12, LMO7, UPK1B, GFUS, DOK4, COX17, SLC9A1, EBP, RAB40C, RHOD, STARD10, PLEKHA6, PLCD3, ARPC3, PPP4C, REG4, SDR16C5, LLGL2, SCAMP3, HBEGF, PLA2G10, TMBIM1, UBALD2, FXYD3, LGALS3, LRP5, OSBPL7, ABHD17C, PIGR, ELOVL1, PRRG2, TSPAN3, MUC20, SLC67A1, TCIM, RASSF7, SACK1H, EDF1, MAP2K2, TMEM63A, HHLA2, PWWP2B, SHROOM3, TMPRSS4, F11R, HES1, NHSL3, RALY, RRBP1, TSPAN1, NDUFB4, MRPS21, KRT19, VILL, SH3BGRL2, ASPHD1, CDK2AP2, C6orf136, MAP3K11, ARHGDIA, INF2, NANS, NR0B2, CHCHD10, NUDT8, SSTR1, ASL, GTPBP2, CORO1B, CDC50B, MAFK, MSLN, PAQR8, MRPL24, HTATIP2, SDCBP2, CYP2S1, DAP, SELENBP1, MCU, SDC4, FOXA3, LAMB3, GSTP1, TACSTD2, MROH6, KCNK5, TRAF4, JTB, VSIG2, TFF2, MYO6, F2RL1, MYO15B, MUC3A, CMPK1, TM4SF5, SLC35A2, CHMP2A, FER1L6, TBCC, FAM177B, HECTD3, TMEM92, HGD, PBDC1, SLC9A4, MYDGF, S100P, LYPLA2, C9orf152, S100A16, CCND3, TCIRG1, BLVRB, SHROOM1, ELF3, TNFRSF21, H3-3A, TRIM31, TLCD2, SACK1E, STXBP2, COTL1, BPNT1, SSR4, MUCL3, GMPPA, PRSS22, MRPL55, MMP24OS, STAP2, DUSP23, SCAMP2, BCL10, GPRC5C, TMEM238L, HBA1, OAS1, GALNT5, ESRRA, BICDL2, SLC9A2, EPN1, PDX1, COPG1, GJB3, GCNT3, CRELD2, MT1E, CLIC1, ELAPOR1, EPS8L3, ATP6V0B, HSD11B2, DDA1, RFLNA, MGLL, NFKBIB, SEC13, CAPN8, TAGLN2, SH3BGRL3, VAMP8, NHERF2, HYAL1, MST1R, AKR1B10, ERGIC3, TAF10, B3GALT5, DEGS2, LIPH, PHGR1, PHETA1, C4BPB, ZBTB7A, MRPS18A, CTTN, PGCKA1, ALG3, CACFD1, POR, AGPAT2, C11orf86, EDEM3, CD2AP, BCAP31, C8orf82, PPARD, PTPRH, DUOXA2, MYH14, SEM1, CYB561, PTK6, NFKBIE, CHMP4B, CYP2C18, TMEM125, BCL3, COX5B, DUOX2, RHPN2, S100A11, RAB5IF, CDHR5, TAX1BP3, HDHD3, PPP1R15A, ARRDC1, ISG20, KDELR2, C6orf132, MIDN, C1orf116, CCL28, ZBTB7B, DHRS3, RHBDL2, SMCO4, MISP, UNC93B1, NDUFA1, TMEM160, TOR4A, SLC28A2, MT1F, SPINT1, EPN3, VPS28, TFF1, GALE, CIAO2B, TMED9, TMEM54, TP53I11, SLC17A9, JOSD2, KDELR1, PLXNB2, LAD1, KRT8, MYRF, GNG5, CREB3L3, CEACAM5, LGALS4, ENTPD6, MMP15, MEA1, SGK2, ZDHHC12, TMEM63B, NHERF1, FAM3B, EPS8L2, C19orf33, NME3, FAM3D, CLCF1, MLPH, CD151, PRR15L, EDN3, MRPL41, SMIM24, IER2, C1orf210, DYNLRB1, BAG1, BCAS1, C11orf24, BET1L, MUC1, PMVK, PIP5K1B, BTNL8, ARF1, IGFALS, KDELR3, NECTIN4, KCNE3, CAPN9, KCNK6, ARPC4, ABCC3, COX6A1, NDUFA2, PYCARD, MUC5AC, BRMS1, SMPDL3B, SLC39A7, MGAT4B, MUC13, LRP10, PPDPF, CFL1, CRACR2B, SERINC2, HIP1R, COX6B1, B3GNT7, PGLS, ARL14, SSBP3, PCDH1, FOXP4, H2BC5, QSOX1, CYBA, SLC52A2, ACADVL, STX5, LGALS9, GALNT3, GPT, HID1, CLTB, SERPINA4, SLC75A1, ABHD3, NDUFS8, ALDH2, TM6SF2, TM4SF1, BMP2, ERLN, TMC4, USH1C, TST, TRAPPC14, IFI27, RNF128, CMBL, ACBD3, FA2H, ZNHIT1, SEMA3B, ELMO3, RAB2A, YIPF3, CLDN18, TICAM1, CHPF2, PROM2, TMEM238, DNPH1, ZC3H12A, CES2, AKR1C3, COMTD1, SYT8, PRSS3, SULT1C2, SIGIRR, BAZ1A, VPS37B, SLC45A3, MT2A, MGST3, VSIG1, BLOC1S1, APOBEC1, MARK2, AGR2, CXCL17, NDUFC2, UNC5CL, KCNK1, YWHAB, RAB13, CD82, PLEC, BAIAP2L2, AOC1, LMNA, NDUFA3, FAM50A, DOLPP1, GMDS, ELOB, GALNT6, FOLR1, JUND, SPDEF, EPS8L1, PLLP, ZNF524, ST14, SMIM22, GNA11, NDUFA13, IER3, SCAND1, YIPF2, EFHD2, RGCC, SCNN1A, CD63, CLDN4, ATP6AP1, IRF6, PRAP1, LPCAT4, CXCL16, GRIN2D, SLC41A2, PRSS8, FBP1, PDZK1IP1, ATP1B1, BACE2, METRNL, DTX2, CC2D1A, CMIP, TMEM150B, AMN, PLPP2, CORO2A, LRG1, SERP1, DPM3, SERTAD1, KIAA0319L, TSPAN8, PNKD, PSCA, SEC61A1, TNIP1, AKR7A3, SPCS2, DNAJB11, TMEM184A, OVOL2, CGN, SLC16A5, AGR3, KLF2, P4HB, YIF1A, ROMO1, NDUFS6, ERN2, CA2, SLC50A1, SERF2, RNASET2, KLF4, FAM3A, TMA7, FUT2, TMEM120A, SFTA2, SMPD3, TJP3, MRPL14, BCL2L15, NQO1, RNF39

Column: DataSheet_2.xlsx-Table_S5-Table_S5_Identification_of_1627_specific_molecules_for_glycolysis_gluconeogenesis_subtype
Caption: Click here for additional data file
Genes (1406): NFIX, EZH1, RTN4, SLC25A4, TMEM43, GLIPR1, DCN, CRTC3, DAPK3, SAMD4A, FNBP1, ANKRD13A, SON, DIO2, LMOD1, DPYSL3, LTB, TMT1A, RHOQ, EMB, TLN1, CSPG4, TCEAL2, COL6A1, TAB2, CREBL2, FBLN2, TSPAN11, RHOB, SEMA4C, GLT8D2, PROS1, PTN, WAS, SEMA6B, SSPN, PRELP, PLXDC2, MAMDC2, INMT, ANKRD40, TMX4, HMCN1, RASGRP2, NLGN2, NOTCH3, GNB4, CD22, RASSF5, PPP1R12C, SESN3, COL4A2, CCDC50, CYGB, KCNMA1, RASA3, PTPN21, CTSO, HK1, SERPING1, LIMS1, PRKG1, PDE7B, WLS, ADCY5, DDX24, HOXA5, CPED1, DYNC1H1, DSTN, COL10A1, ARHGEF25, ITGB5, SSC5D, LRRC32, MOB3A, COPZ2, RBL2, FAM168A, NRXN3, MSN, NID1, JPH2, ACTC1, TNXB, GREM2, MEIS1, ZMYND11, MARVELD1, RASSF2, UTRN, C1QTNF1, VCL, GAS6, FBLN1, PECAM1, ABCC9, TXNDC15, PKD2, LRIG1, CD53, P2RY14, SELPLG, ADAMTS8, NCS1, PCED1B, IL10RA, EMP3, PDE5A, TGFBR1, JAM3, PDGFRA, FOXF1, SLC25A23, SRPX2, ENG, PNRC1, OSMR, HSPB7, BEX3, PTPRM, ATF7, GPR34, MBNL1, SELP, RGS4, P3H2, CLIP3, ZFHX3, SNX18, WWC3, TCEAL3, DEGS1, METTL24, NISCH, RASSF3, THBS2, RHOBTB1, CRIM1, SPRY1, SELL, PRSS23, DUSP3, NR4A3, FZD1, POPDC1, LGALS1, MYL6, GNA13, TNKS2, MLXIP, SPOCK2, FHL3, GPR68, CITED2, ANGPTL1, PRICKLE2, RAB23, CAV1, S1PR1, MICALL1, KCTD15, MS4A1, ADCY9, ESYT2, C1orf198, SGMS2, BMERB1, TSHZ2, SFRP2, MYADM, ABCA1, CD27, MCC, TRPS1, AXL, ANKS1A, FGF7, BMPR2, C11orf96, FRMD6, CMTM3, PLPPR2, CHST3, CRISPLD2, NFIA, GNAZ, HSPB8, FEM1B, RANBP9, CFI, GXYLT2, ZDHHC2, MAP7D1, SFRP4, RECK, C5orf24, MEDAG, IGFBP6, DYNC1LI2, SMYD1, CXCR4, ARHGAP1, CLIC4, OLFML2B, SIX2, SLCO2A1, GUCY1B1, SLAIN2, TEAD1, ELN, CHRNA3, CPA3, NRP1, BLVRA, C3orf70, FGF10, TNRC6C, EMILIN1, PLAT, VCAM1, PTGER4, DDX6, ESAM, CORO1A, RDX, ITGB1, CD93, RGMB, REXO2, SOX18, INAFM2, RERG, STARD13, PCYOX1, C4A, TIMP3, PALD1, PRAF2, ECRG4, ANK2, MTUS1, PTGIS, KIDINS220, LZTS1, DIXDC1, YPEL5, MAP3K20, SUSD6, KCNS3, CRTAP, MPP7, RNF144B, SPOCK1, TACC1, EPHA3, LAPTM5, GMFG, SEC23A, ADGRF5, IRAG2, OLFML3, CDC42EP3, PLEKHO1, SCARA5, ZNF25, ABCA8, PODN, AKAP12, LAMA4, CD99L2, TSPYL2, MXRA5, NOTCH2, RGS1, TSPAN2, MYOF, S1PR3, EVC, STAT3, JMJD1C, CERK, RRAGA, SERTAD4, VPREB3, RAB5B, STING1, MAP4, LY96, PTGS1, PDGFD, PBX1, TMEM47, MACF1, PCDH18, VCAN, SPRYD3, FBXO32, TMEM88, PCOLCE, SORBS2, TMEM204, SYNPO, GLI2, PLPP1, UBE2Q2, SMPX, PTPRS, ARMCX1, CHRDL2, FBN1, TMEM140, ARID5A, RNASE6, CD59, STAB1, NIBAN1, TMEM252, NRP2, FKBP7, TLE2, TAF9B, CSF1R, C14orf132, PDGFRB, SNX9, VSTM4, STON1, CD4, EDNRA, CIRBP, PIP4K2B, DNAJB5, DPT, ISM1, FLNC, VAV1, CADM3, RBPMS2, BARX1, C1RL, COX7A1, ARHGAP23, TGFB1I1, SETD7, EVL, ARHGEF17, TEAD3, RCSD1, SGPP1, PTEN, MEOX2, SHISA4, CCDC3, TNS2, PLOD2, TSPYL4, ADAMTS1, RAP1A, FAM20B, NXN, CHURC1, TRIM22, TBC1D2B, CTSF, STAT2, SRF, TGFBI, SYDE1, THBS1, BGN, PDLIM4, FRZB, CD37, TIMP2, ACTG2, SLC12A4, RASL12, TTC28, COL14A1, NR3C1, NNMT, SOBP, FAM114A1, GADD45B, TAGAP, FCMR, SVIL, GLI3, MRC1, GPR137B, TSHZ1, SH2B3, MID2, SBDS, IFI16, FXYD6, MYH11, SMARCA1, FYN, TPSAB1, ARHGAP25, GEM, ITGBL1, GIMAP4, EBF1, FCER1A, CALHM2, TSPAN18, RNF11, IL1R1, TCEAL1, INPP5A, CALU, SLC39A13, APOLD1, DAB2, ISL1, ITGA5, APBB1, GOLM2, SGCD, DIPK1A, GJA1, TSPYL1, POU2AF1, NKX3-2, EID1, BCL2L2, LDB3, SNRK, CTF1, CAB39L, ZCCHC24, DNAAF9, CD200, ECSCR, PRKAB2, MS4A6A, FBXL5, CCR7, PDK4, MYLIP, TCEAL8, NSMCE3, CPE, WASF2, CYYR1, NPR2, NATD1, RASD2, GNAI2, SCAMP1, BMPR1A, GSN, RIPOR1, PRKAR1A, ZFAND5, KLF9, NID2, CACNA1C, ZHX2, ZMAT3, CKB, ZNF358, SPIN1, GIMAP6, SNX19, DEPP1, FGL2, SLCO2B1, MXRA7, MDFIC, LAMB2, TMEM245, INAFM1, TPST1, ADGRA2, CHRM2, MBNL2, ZNF532, RAB31, PDZRN3, ACTB, YBX3, ZEB1, IKZF1, OMD, TMTC1, LIX1L, FMNL1, EPB41L2, TNFRSF13C, FOXN3, JMY, SEMA3C, FAM117A, ITGA1, DTX1, RAB8B, CD79B, EFEMP1, GM2A, COL4A1, ANGPTL2, CCL22, TERF2IP, ACTN1, ISCU, MAP3K3, GUCY1A1, PAX5, SOCS5, LAMA2, H6PD, CLU, KIT, CHST15, TBC1D1, GNG12, CIC, GNG2, MTSS2, FZD8, CLSTN3, MATN2, DACT3, C5AR1, TINF2, SLIT2, SH3BGR, PAFAH1B1, F13A1, GARRE1, WIPF1, ESYT1, ROR2, RAPGEF1, TSHZ3, MN1, CCL21, NDST1, SYT11, ASB5, MYOM1, RRAS, AOC3, TMEM119, SOD3, CLIP1, C1R, ANO6, TUBB6, EMCN, IL7R, DAAM2, FPR3, CD81, CHD3, KLF10, LDLRAD4, CXCL12, RAI2, PNCK, YPEL3, FMOD, TCEAL4, ARL6IP5, SERINC1, PLCG2, C3AR1, STK17B, MEF2C, PIK3CD, PMP22, EOGT, ENPP2, SYNPO2, PCDHGC3, ADGRL4, IFIT2, P2RY10, SMAD9, C6orf89, KCNJ8, TACR2, CALD1, NR2F2, MAPKAP1, RNF122, KCTD10, INPP5D, SYNC, TSPAN7, POSTN, CCL11, HOPX, BCL6, PALM, LNPEP, KLHL42, AK4, GYPC, ZYG11B, SLC24A3, ASH1L, DLC1, SWAP70, LIMS2, FN1, NGFR, RECQL, THBS3, FABP4, CCDC80, GALNT10, PLAC9, ELK3, ARB2A, ATP8B2, PYGM, NFATC4, SFRP1, MYLK, VIM, PLS3, SCARF2, SRPX, PCM1, RBMS1, AFF4, ZBTB4, CD69, SCRN1, SPEG, BNIP3L, IDS, GBP2, RBMS2, CXCL13, LTBP2, PLN, PTCH2, TPM1, EPHA7, MOXD1, POU2F2, COL4A5, DTX3, FAT4, TFE3, ARHGAP31, RAI14, SMAP2, SH3BGRL, WDR82, OSBPL8, PRKAR2B, CH25H, C7, CDC42BPA, FLNA, HTRA3, JAZF1, TIMP1, EFCAB14, FAM13B, MGP, EHBP1L1, TOX, VEGFB, CCN2, SRSF5, KLHL5, EML1, PIP5K1C, CSGALNACT2, MPDZ, CTSK, THBS4, THY1, SELENOP, GPRASP1, BMP3, TENT5B, FHL1, CD19, BNIP2, STAT5B, CILP, SPSB1, TMEM100, ENTPD1, FBLN5, CLEC11A, SKI, IL6ST, CSDE1, PLEKHA4, CACNA2D1, JADE1, FNDC1, COL6A3, JAK3, NEGR1, FOXS1, PLBD2, CLIC2, ZNF436, EPAS1, KCTD12, RNF38, ARHGEF26, SKAP2, PRKCB, TMC8, DUSP1, CRYAB, MXD4, FSTL1, CCSER2, WNT9A, ACKR3, CCL19, MLN, LXN, VIP, SPOP, CALCRL, CYTIP, CHRDL1, NEURL1B, ZBTB47, MAGEH1, LTBP3, ZMIZ1, CYRIA, C3, KLF13, SYNM, BICD2, CYP1B1, ARHGEF6, IFNAR1, TBC1D9, IGFBP4, RNF24, GNAO1, ADH1B, KAT2B, ROR1, IGFBP5, GPC6, PDLIM5, ADAM33, ACKR1, RNF150, MMP2, DENND5A, CDC50A, PLPP3, MAP1A, AFF1, ZNF853, PIP4P2, NFASC, DACT1, MAP4K1, DNAJB4, PPP1CB, GREM1, SCRG1, HEG1, PDE1A, CPQ, NCOA1, CAMLG, PPP1R16B, TWIST2, A4GALT, LAPTM4A, LTBP1, SMPD1, UBE2E2, BACE1, KCNH2, EFEMP2, MYL9, RAMP1, GZMK, SH3RF3, FBXL22, MCAM, PSIP1, PCP4L1, ADD1, PDGFC, CLDND1, HTRA1, CNN3, VEZF1, GNS, TOR1AIP1, SIT1, SASH3, LDOC1, KLHL21, AHDC1, SMIM10, FCGR2A, ZNF362, COL8A1, GAS7, DDX17, SEMA3G, TUBA1A, TCF4, CSF1, RPS6KA2, SIPA1, RASSF8, TRANK1, CYBRD1, THBD, SASH1, GPX3, LSP1, TNC, CBX7, HLF, RAC2, GAS1, TTC3, GPX7, CACNA1H, DIPK2B, CD109, MITF, ITGAV, PSD, IRS1, LAMP5, DES, ANTXR1, PRUNE2, TP53INP2, SMIM14, ETS1, PDZD4, KCNE4, GIMAP7, EHD2, PHLDB1, KCND3, FOXF2, GRK5, PID1, ANXA6, SHANK3, FERMT2, CR2, ANTXR2, MYO1C, EDIL3, C8orf88, VMO1, MMRN2, DDR2, RABEP1, MARF1, F2RL2, ITGAL, RBMS3, MPEG1, DCHS1, VEGFC, LPP, SECISBP2L, APOD, HCLS1, CD36, MFAP5, EDNRB, PPP1R12B, RASIP1, CASQ2, ZFP36L1, ST3GAL4, ALOX5AP, BANK1, TNS1, ATN1, P2RY8, EPS15, COL16A1, MRAS, IGFBP3, OLFML1, COL18A1, JAM2, MAOB, GFPT2, CAVIN3, NUMBL, ABL1, CTIF, NTN4, FCRLA, PDLIM3, LRP1, RGS5, RARRES2, SDC2, FAM168B, ERC1, FAM20C, SUN2, TAMALIN, RTL8B, DMPK, SH3GLB1, EVI2A, NREP, ITPKB, ARHGAP45, OGN, ACTR1A, CD1C, IRF2BPL, CNN1, IL3RA, RIN3, DMD, COL5A1, SNRPN, STOM, TMOD1, AHNAK, TCEAL7, PLEKHG1, MAN1C1, PPP1R14A, RAMP3, TPSB2, VWF, BNC2, USP12, ASPN, FAXDC2, SLC2A4, TP53INP1, MGLL, NPTN, SMARCA2, MMRN1, PIP4K2A, ITPRIPL2, SOS1, CCNI, COLEC12, LOX, NEXN, EHD3, CD52, RGL1, KCNMB1, GLIPR2, CAVIN2, BBX, KCTD20, CCDC136, ATP2B4, DIP2C, TIE1, GJA4, CD34, CALCOCO1, MNDA, AHNAK2, ZER1, FDCSP, ADA2, NTN1, CRISPLD1, PINK1, RSPO3, SLMAP, LGI2, LUM, ROCK1, TYRP1, PRIMA1, ITIH5, SMOC2, ELOVL5, SPON1, PRNP, DST, SPTAN1, BTG2, EIF4EBP2, RFLNB, PLEKHA2, GPNMB, PCNX1, SGCE, PTGDS, MOAP1, PIK3IP1, REEP1, HIPK1, FZD7, FOXP1, RNF144A, CTNNAL1, RSU1, TRAM2, PAPLN, FGF2, SLAMF6, RIGI, TFDP2, CDH11, PPFIBP1, CASTOR2, AEBP1, LAMC1, CYS1, SCMH1, BEX4, FGFR1, ACTA2, CLEC14A, MAFB, CORO1C, PCDH7, KIRREL1, TPM2, KANK2, FOLR2, WBP1L, PDPN, COL1A2, CD48, LAMB1, SH3PXD2A, EVA1B, SPARC, GLG1, CBX6, FBXL7, EFS, PLSCR4, GPR155, MEF2D, SLC66A3, WWTR1, ALDH1B1, GASK1B, ILK, FYB1, FCHSD2, ABI3BP, MYO9B, PKD1, CYBB, FILIP1, CALM1, PJA2, COL8A2, LHFPL2, CCDC9B, PPP1R18, CCN1, FILIP1L, SPART, PHLDB2, SCARA3, CPXM1, PPP1R3C, TCF7L1, RGS2, MEF2A, GNG11, ARID5B, LRRN4CL, PDZRN4, PTGER1, EIF4E3, DOCK8, ABI3, NACC2, ELL2, NCOR2, ZNF580, ATRX, CSRNP1, TMEM109, SLIT3, HEYL, GYG1, PAM, ZYX, PNMA1, TRAK2, GPBAR1, TEF, TWSG1, SVEP1, ECM2, TJP1, PTPRC, COL5A2, CAST, SACK1D, SLC22A17, NEK7, MS4A4A, REEP3, CLMP, EHBP1, PGM5, MAPRE2, ADARB1, HSPA2, NR2F1, JAK1, VAMP2, FGD5, TGFB3, DENND2B, FKBP5, PDE2A, STEAP4, MORN5, PRKACB, FIBIN, RBPMS, SHISAL1, ACACB, NFIC, AP1S2, CGGBP1, C1orf162, ZBTB38, CNTNAP1, FAM124A, CYFIP2, FYCO1, LAYN, SGCB, ITPR1, SELENOM, SMIM3, PER1, ENDOD1, PKIG, ADH5, PHLDA3, HOXA4, CNTN1, MICAL2, TOM1L2, SHC2, PTGFRN, SGCA, PDGFRL, PALLD, ARMCX2, CNRIP1, LATS2, FAM8A1, CYB5R3, DOCK11, GINM1, PPP3CB, LBH, SDC3, GFRA1, CLEC3B, MFAP4, TLE4, MYH10, CD248, AKAP13, TGFBR3, HGSNAT, AKNA, PBXIP1, SPARCL1, ARRDC3, MS4A7, PLIN4, GNAI1, HIC1, CFL2, IL4R, OGA, MXI1, CD79A, PI16, PREX1, IQSEC1, PLEKHO2, MRGPRF, CRLF1, ST6GALNAC6, ARL4D, SLC16A2, GPX8, CDH5, NEK9, LHFPL6, ITGA9, CAPN6, TXNIP, DOK3, CLEC17A, COL6A2, VSIR, GGT5, SLFN5, RGMA, PCMTD1, NDN, SMTN, CLIP4, MYOCD, IGIP, EVI2B, ALDH1A3, AFAP1, ZNF106, CLEC2B, CEP68, MYH9, GJC1, HAND2, ZEB2, PXDN, RHOJ, APLNR, CCDC69, COL15A1, ANKRD50, ATP1B2, PARVA, RFTN1, ASB2, LPAR1, PHF1, JADE2, SH2D3C, RAMP2, OGFRL1, SKP1, RCAN1, MAP1B, KIAA0040, SEC31A, REEP2, TNFSF12, NCOA4, HSPB6, RCBTB2, SNX2, CREBBP, PDLIM7, FZD4, MSC, COL12A1, FMNL3, RASAL3, IGFBP7, GNAQ, ISLR, CDK14, POPDC2, ARPP19, DKK3, TMEM35A, SORBS1, PPP1R12A, AKT3, NFIB, SBSPON, GRIK5, NCKAP1L, TPP1, HSPG2, PBX3, ENAH, ATL3, CREB3L2, ADGRL2, PPP3CA, UBE2H, PEA15, C4B, MAF, PAIP2, CLDN5, GABARAPL1, NEIL2, COL3A1, TSC22D3, PRRX1, ATP1A2, RABGAP1, SH3PXD2B, A2M, CELF2, CSRP1, BASP1, PLVAP, CERCAM, GLIS2, PARM1, TAFA5, LY86, ID4, ADAM19, TAGLN, SH3D19, HIVEP2, MFGE8, LCP1, TMEM131L, PDE4B, CTDSP2, CARTPT, LOXL1, CAMK1D, MPRIP, PIK3R1, SULF1, PACS1, ITGA8, LTBP4, MXRA8, RUSC2, C1S, LDB1, BICC1, MTURN, RCAN2, CD302, KLF7, CFH, PDE3A, QKI, FAM107A, ARHGAP30, HDAC7, LSAMP, HOOK3, ROBO1, BOC, SERPINF1, USP11, F2R, DPYSL2, ASAH1, CAVIN1, RBFOX2, HECA, ITM2A, MYOC, CAMK2G, AMOTL1, HIPK3, PIK3CG, CAP2, CYTH3, ITGA7, EGR1, MSRB3, TGFBR2, TEK, UBQLN2, SETBP1, CCDC107, REEP5, FMO2, GIMAP8, RAB12, GPR183, SERPINE2, BCHE, SNX1, LEPROT, ARHGDIB, DYSF, C16orf89, IL33, BAG2, MTCL2, MRC2, IRAG1, TGFB1, NEDD9, GNA12, OSTM1, ARLN, SHISA3, CPXM2

Column: DataSheet_2.xlsx-Table_S6-Table_S6_Identification_of_1936_specific_molecules_for_alanine-aspartate-glutamate_subtype
Caption: Click here for additional data file
Genes (1777): DPY30, SFPQ, PDS5A, METTL26, SMOX, NHP2, TTR, HAUS1, PSMA5, OTUB1, WDR5, SAMD10, DHX34, CBFB, SC5D, B3GNT2, RPL38, CYC1, MDH2, USP5, NDUFAB1, PUM3, RCC2, MSH2, MYEOV, NCAPG, RNF181, PLEKHJ1, TIMM8B, MRPL23, EPSTI1, RBP1, CS, SLC25A32, MRPS31, COX5A, NDUFB10, SLCO4A1, ARL6IP6, GUF1, MRPL14, SELENOH, IDH1, TMEM256, ZWINT, CKLF, SRPRB, LRP11, MED4, KDM1B, PPP4R2, ATP5PD, DACH1, CCNB1, AARS1, CLN6, VTN, AMOT, STT3A, ABCC4, DPH2, MRPL49, C12orf75, SIGMAR1, SURF6, RPP25, RPL29, SFXN4, THAP11, RALA, NDUFB3, STYXL1, NAE1, DNAAF5, RCN1, PSMA4, GLDC, PRPF19, CCT5, DLAT, C8orf33, ATP5MG, MRPS7, NCBP1, KLHL12, SNRPE, EBNA1BP2, CMTM8, XRCC5, RBIS, LRATD2, EIF6, UXT, MGME1, MCM4, MGMT, PKM, NDOR1, EIF2S1, TRABD2A, GAR1, RSL1D1, COXFA4, MYB, NECTIN1, SPG21, PSMG3, ERH, PSMB9, SMC3, TCEA1, DNAJA3, DHRSX, SNRPC, SSNA1, UBE2C, BRMS1, ORC1, MRPL44, POLA2, TIMM17B, ITPKA, NOB1, GSS, COLGALT1, DPP7, PAQR4, IL15RA, SF3B3, NAT10, NPM1, PRDX3, POLDIP3, AKIRIN2, EBPL, ATP13A2, NUDCD1, ADD3, ILF3, HSP90AA1, SERPINA6, NOTUM, CDK8, CLPTM1L, RPF2, CISD3, CSNK2B, SMYD2, RCL1, CALR, SLC19A3, TMEM147, TAF1D, AAMP, WBP11, PSAT1, DLD, RNF208, CDC45, HS3ST6, RPL22, EPHB2, EXOSC8, ACSL5, TMEM33, HOOK1, TMEM60, RAVER2, SSBP1, PDZD11, STAU1, CENPA, ASCL2, PITHD1, SLC29A2, RARS1, RAB10, TECR, MRPL12, LMNB1, FIBP, PCIF1, SOX13, YRDC, APOC1, SDHA, RPL14, CKAP2, MORN2, NRM, CCT8, SLC3A2, TNPO2, GRTP1, MRPL15, SLC35D2, PCNA, NAP1L4, LYSMD2, RTCA, DERA, ERP29, RBMX, LRRC8D, ATP5F1B, CDC6, PFDN2, ATP1A1, CCNB1IP1, NUP155, LRRC61, HPDL, UBXN4, PREB, CENPX, TMEM62, TMEM141, MCRIP2, MRPL17, MRPL35, CDT1, MEST, POLR1A, POP5, PDCL3, PCMT1, SNX8, FGFR4, RPS27A, EI24, RAB5IF, MSL1, RPL35A, HNRNPA2B1, MYC, SRSF7, RAE1, PTMA, KPNA3, IDH3B, NIPSNAP1, NDFIP2, HIBADH, CRNKL1, PDCD5, POLR1C, TMX2, RPL35, GGCT, MRPL36, RPLP1, TP53RK, TUBG1, DMKN, DEGS2, NME2, RPRD1B, RFC4, TMTC4, SNRPD3, SFT2D1, DBI, CDC16, CDKN3, NPRL3, TIPRL, KARS1, VRK1, SAC3D1, PNPT1, FBXL6, DNMT1, SNU13, CHAMP1, MOSPD3, CPNE7, GSTO1, NSDHL, CHTF18, DKK4, ZNF598, RPL36A, SEC11C, SLC35H1, MTHFD2, NOPCHAP1, CMTM4, MRPS12, ELF1, SLC35F2, RFC3, NSUN2, MKKS, TMEM70, NENF, CDC20, SMARCD2, ALDH5A1, MLXIPL, E2F1, COA6, SELENOF, SCAND1, MCUR1, MZT2B, CPLX1, THOP1, THOC7, NAA50, FBRSL1, TOP1MT, PTPN12, KIF2C, BIRC5, MRPL57, DEK, SGTA, MAPK13, POLR1B, TMEM176A, PHF5A, PDRG1, NOP16, PRPF40A, IFT52, ERMP1, RPL31, SUPT16H, CCNF, SPC25, CCNG1, TRUB1, YBX2, GPT2, MAD2L1, SF3A3, GNPDA1, RNASEH2A, SEC11A, CTPS1, TMEM14A, CDC25B, CCNB2, NUP58, SF3B6, POLDIP2, OSER1, CIZ1, GTF3C5, VARS1, PDSS1, MAST2, KPNB1, ZNF706, SURF2, ALG3, SMIM26, MRPL37, FAM111B, UBE2L3, ATP5ME, COMMD8, PRC1, RACGAP1, SAMD1, TSEN34, ARPC5L, IMMT, SLC5A6, DARS2, PTBP3, APRT, TROAP, TXN2, RAD23A, SYNCRIP, RAN, NOLC1, MAGOH, ATP5MJ, DCTD, UNC50, BOD1, PKMYT1, BMP7, PRPF6, GMPS, TRMT1, ETV7, AXIN2, MEN1, SUMO1, NCAPD2, HOXB9, TK1, PSMB8, SLIRP, NUTF2, ATG4D, CHAF1B, CCDC34, GSDMA, PAICS, MGST2, EIF5A, SOCS1, ABT1, WBP4, MIF4GD, NEDD8, TMED2, TRAPPC1, CENPH, CDCA7, RIDA, RPS25, STK35, AHCY, RNF7, YARS2, CXCL10, ARMC10, CDK5, ATP5PO, ALDOC, DNTTIP1, IMP4, C17orf78, NKD2, POLR2C, RPS19, EIF3I, NDUFA10, MOGS, NXT1, UHRF1, RTN4IP1, TOMM40, TOMM22, FASTKD4, ECI1, SYPL1, ATP6V1F, MRPL40, COX11, EIF3G, RRM1, H2AC20, IARS1, MLST8, TMSB10, DENND11, PHB1, SP5, TRMT6, POLE3, MRPL41, PROX1, RTN3, NCOA6, TXNL4A, ATF6B, PWP1, CD7, STARD7, ZMYND8, CENPB, CIAO1, UTP18, ACD, SNRPB, FKBP3, MDK, CYB5B, MARS2, SYT7, WDR45B, SRSF9, SH3BP4, VIL1, NOS2, CNOT1, BOLA3, RBX1, NECAB3, PYCR3, EIF3M, BCL2L1, VPS16, SEC23B, PYCR1, NDUFA8, SND1, TPP2, STRADB, SULT2A1, TMEM74B, HMGB1, ME2, NUDT1, XPO6, PTTG1, EIF3B, POGLUT3, EIF3D, MSRB1, SEPHS1, CCT6A, PPP1R2, U2AF2, ACTL6A, TPI1, PIGW, GLE1, NDUFB11, GCAT, RPLP2, CD8B, WDR77, ALDH4A1, AIG1, NUP37, PSMA3, PLGRKT, GHDC, EPHB4, RPSA, DARS1, VDAC3, TNFRSF19, INHA, ATF5, STRAP, HSPA9, SDHAF3, GOT1, IQANK1, UQCC2, BAAT, HAAO, OCIAD1, PPP4C, SF3B5, MRPL3, NT5C, GPN1, CDCA5, NCAPD3, PDCD2L, SNRNP27, HMGB2, TSN, CHERP, EXOSC4, TCF20, MZT1, RSL24D1, LSM7, CENPV, MRPL52, UBA2, PGK1, NIFK, MIF, TMEM208, GTF2A2, BBLN, ATAD2, SKA1, SELENOI, H2AJ, AKAP1, NELFB, USP39, SERPIND1, ULK3, CDCA8, CKS1B, DDX56, CISD2, RRP1, NIP7, DDT, CHDH, SNRPB2, SOD1, NOL10, TPPP3, MRPS28, GTF2H3, TSPAN6, PARK7, YJU2, RTF2, UTP4, COMT, NUDT14, ENO1, TNPO3, CCDC167, PPP1R35, CDCA3, NDUFA6, MPV17L2, IARS2, ADO, MYBL2, CARMIL1, PSMB5, ESD, TIMM10, ADNP, TRIB3, SH3BP1, MRPL11, ALOX15, TRIP13, MAPKAPK3, RBBP8, MTCH2, PSMB3, BCL2L12, MCM5, ZNF317, KIF18B, TFDP1, HSBP1L1, DUT, CEBPZOS, TRMT61A, ALG5, H3-3B, ATP2C1, NARS1, LZTS3, DCXR, TMED4, PAPOLA, ARL2, CNPY2, POP7, VPS35, HS2ST1, DNPEP, APEX2, LACTB2, CALHM6, NOA1, HSDL2, DENR, CUL1, UQCC4, NME1, RRP7A, C2, NOC4L, NDUFS5, CREG1, MRPL58, ENTR1, CAMSAP3, MRPL19, RPS28, DYNLRB1, DNAJA2, GSE1, SCO2, PRDX4, HMGA1, AZIN1, LYPLA1, SNX5, SNRPA1, MEA1, TUBB2B, PAFAH1B3, GPI, RBM10, SEC61B, TRMT112, NCOA5, FAM110A, PSMA1, DDX23, CENPW, MALSU1, PDCD11, CNNM3, MDH1, TOR3A, RANGAP1, CENPF, CFAP20, CHAF1A, AP2S1, TIMM50, MCAT, HNRNPC, ZMYND19, UBAC1, NDUFB6, EXOSC2, NDUFAF4, DUSP14, CEP20, FUCA2, GRPEL1, EIF2S2, SLC25A5, RPP25L, TFRC, MRPL13, ABHD11, REXO4, PSPH, LBR, TMEM52, SLC71A2, TIMM9, ATP5F1C, UCKL1, DAPL1, WRNIP1, HNRNPK, ADCK2, OTULINL, NUP42, CPNE3, TARS2, CLPP, GLA, DPM1, PSMB2, OXA1L, CENPM, UCHL3, SIVA1, RAVER1, EXOSC5, NDC1, ERAL1, TMEM38B, YTHDF2, ITPA, ATP5MF, DTL, TAP1, RNF114, RECQL4, APOO, STARD3, RPS21, SLC25A39, DROSHA, RAD23B, TGS1, IL27RA, DNAJB11, FRAT2, LNX2, TELO2, SLC52A2, SUPT4H1, ATP5F1D, PDIA6, ELAVL1, TPRN, SLBP, TEX30, EBP, EZH2, PFDN4, RRP1B, ZDHHC4, WDR18, DKC1, POLE4, ELOC, MRPS30, ANP32A, CUTA, FZD5, FBL, SNRPF, SS18L2, HINT2, SMARCC1, ENDOG, LSM4, CIAPIN1, STAP2, SLC38A3, PSMB4, IQCB1, CSTF2, EPCAM, RUVBL2, NUSAP1, TACC3, GLOD4, PA2G4, RAC3, CCT3, PRR11, TTLL4, MRPL51, RCOR2, REEP6, MRM2, SRPK1, ATP1B3, STMN1, NDUFB2, SMYD5, NOP10, SET, UBE2I, MTHFD1, RCE1, LPAR2, SPAG5, CDC34, YWHAE, USP1, MZT2A, DDX39A, NELFE, TXNDC12, PSME3IP1, CTLA4, PSPC1, SSB, SKA2, SLC2A4RG, SNRNP25, EREG, SNW1, COPS3, CCNA2, CASC3, APMAP, MPST, PAK4, CPNE1, MTIF2, DHCR7, PTPA, WDR75, PBK, RCC1, ARHGAP11A, MAP7, PCBD1, NCAPH, RNF5, SMG7, RPL23A, C5orf22, PMAIP1, RBBP7, TMEM106C, CKS2, CSNK2A1, CTNNB1, CCT4, LTA4H, HSD11B2, STK39, REPIN1, PCGF2, SPC24, GTPBP4, MTFR1, DAXX, PIGT, SMARCA4, RITA1, FH, BID, RPL26L1, FLAD1, METTL5, KNSTRN, HSPH1, RPIA, PDCD2, PAK1IP1, CASP6, MLEC, RMI2, TMEM230, GOT2, SRP9, RPL9, RBBP4, ADSL, ABCF2, CHEK1, PNP, COPS9, LRRC42, MYG1, TCP1, FOXM1, KPNA2, MACROD1, ELOVL7, RPS13, LTV1, DSCC1, RPF1, IL22RA1, MRPL50, PLK1, MRPS18B, RPS2, ALYREF, IPO9, PPA1, CSE1L, NAA20, NUDC, SNRPG, MRPL20, SRP14, RFC5, PUS7, KRT18, CRLS1, NUP188, CRKL, FARSB, NUB1, NSFL1C, GINS1, NUDT21, TOMM7, GINS2, TTK, GRB7, SMAGP, ECT2, GART, MRPL28, GCA, ZCCHC3, AFMID, ANTKMT, RPS15, MAP2K1, BANF1, ECHS1, EEF1E1, ZNF282, SCARB1, TEX261, COX14, LAGE3, RCN2, RBBP9, EIF4H, RPS3, ZNF367, TOPBP1, SERBP1, BUD23, ST13, NOL11, DPAGT1, SNX10, PSMG2, SKP2, RNF138, GNPAT, HPRT1, ASF1B, PXMP2, STX3, MELK, CDC123, PSMA7, TMEM238, UBAC2, PSME3, MOV10, THRA, FANCI, QSOX2, TMT1B, DHX9, ATP5MC1, TSFM, CHLSN, COASY, RCC1L, NUFIP1, CTCF, SMIM20, SYNE2, POLR2G, LYN, MGAT4A, BAMBI, UQCR10, DTYMK, KCTD5, NOC2L, DPP3, YARS1, PDCD6, BZW2, HDHD5, PCBP2, RAD51, HSD17B8, EIF5, RNPS1, FIGNL1, RHOT2, WDR43, UCK2, RFXANK, ZNRD2, CAMK2N2, SLC25A6, TOX3, SAPCD2, SNTB1, PCBP1, ABRACL, PRDX2, TARDBP, AURKAIP1, RAD51AP1, LRRC20, MIEN1, FUS, RPS20, ERG28, UTP14A, TMEM185B, GBP5, DDC, CBX3, HMGN2, DBF4, KHSRP, BYSL, IDH2, RTKN, ATP5MC3, CAPRIN1, SPINDOC, SUMO2, SOX2, PGGHG, MAP3K8, TMEM14B, TNS4, SRP72, HMCES, ARSL, CASP1, UBL7, PSMD14, DCK, AHSA1, HDGF, DDAH1, BUB1B, TUBA1B, NFE2L3, MORC4, STIP1, RPS5, MAVS, SPR, PSME2, RPL23, URM1, CNDP2, ARHGEF19, MCM3, BATF2, YWHAH, CPOX, ENTPD2, RPS4X, FLVCR1, MPC2, RPL12, ABITRAM, GRINA, SRSF2, PRPF31, ATXN10, SRRT, NUF2, CSTF1, POLD1, ACTR5, RNF43, POLRMT, UGT8, RPS6, MRPL16, DDOST, MIS18A, APOBEC3B, PRR36, TBC1D16, MCTS1, SMC2, ANP32B, MSX2, COX8A, RRP9, TRIM28, SLC7A1, VBP1, NDUFS6, COA3, INTS15, RPE, PFDN6, MIPEP, PDP1, PGAM5, TIMM13, ARF5, TM9SF4, SMPD4, RRS1, RPS11, XRCC6, BRAT1, MRPL9, ALDH18A1, ETFB, HJURP, ZDHHC9, NUP62, FGA, TRIM24, PPIH, LMNB2, PLA2G2A, GIT1, UBL5, MTERF3, GADD45GIP1, NDUFA12, RPL18, ATF4, XPO1, CERS4, DDX49, RTCB, CHD1L, NR2C2AP, CARD10, PTCD3, NUP85, TMEM126B, SUZ12, ABCE1, ERF, MRM1, HMGB3, ARF3, ZWILCH, NDUFAF8, ODC1, RAB11A, APOH, LSM5, PTGES3, RPA2, NOP14, PPP1R14B, OIP5, CLUH, DECR2, OAZ1, DCUN1D5, FEN1, CCT2, EMD, EEF1B2, MRPL18, TWF1, BCAT2, ZFAND1, ATP7B, RRM2, YWHAG, RIPK2, TMEM161A, FDX1, FOXA2, CAAP1, MRPL55, KIFC1, SLC1A4, MLLT6, COA4, MRPL30, WWP1, C1QBP, NOP2, SPATA2, YTHDF1, ATRAID, CCL20, CDCA4, NDRG3, HNRNPD, HSD3B7, EML4, DMAC1, XRN2, MLX, PRMT1, SLC25A38, HS6ST1, CNOT9, ANAPC13, HMGN1, MINPP1, RPL8, PVR, RALY, PPIA, DAZAP1, GOLPH3, UBQLN1, COX7A2L, SLC25A22, E2F4, TIMM23, GID8, ANKMY2, C2CD4A, PEBP1, LIG1, H1-4, TRMT10C, ADGRG1, PPP1R8, MLF2, PCLAF, ACOT7, MED10, MARCKSL1, CIAO2B, POLR3K, NDUFB1, GMCL1, DGUOK, CNP, CNIH1, MTX2, EIF4EBP1, OXLD1, SRSF1, PHPT1, TNNC2, HSPD1, PLEKHS1, HDAC1, RPUSD1, TXN, SUCLG1, FASN, TMEM123, EIF4A3, ATAD3A, MAGEA12, BRCC3, TMEM69, POU2AF3, CCT7, AP1M2, CTNNBL1, INTS14, EIF1AX, RNF128, CDK12, DDX27, HDAC2, GPCPD1, ETFA, TMPO, UNG, TIMM17A, DAP3, ETV4, APCDD1, SURF1, UFM1, STMP1, TBCB, PES1, UBE2N, EMC8, COX5B, LAMP1, PSMF1, SELENOT, EIF3J, TIGAR, TRIM26, RPL37A, RCBTB1, BRD7, NPM3, PRPS2, TSEN15, METTL27, GLO1, ROMO1, PPIB, BCCIP, BUD13, NUCLEOLIN, CDK4, YDJC, AGMAT, EPRS1, KIF22, HNRNPU, PCCB, RPL21, AURKB, RFC2, HNRNPF, PET100, DPM2, RPS17, NSUN5, DRG1, PABPN1, POLR2E, LSM2, AAGAB, RBM17, PPID, ENTPD6, ENOPH1, TRA2A, MRPL33, NONO, SNRPD1, LAS1L, CAPN15, MISP3, PRIM1, GNL3, ATP6V1C1, GLRX5, MED24, FASTKD5, KCNQ1, POLR1F, TMEM203, SMC1A, MTHFD1L, PPP2R1B, RP9, ADAP1, DDX21, PSMB7, CBX2, CARM1, TOMM70, MCCC2, RPL13A, GLRX3, PPIL1, SCCPDH, MRPS2, SSRP1, GTF2F2, RPLP0, AUP1, RBM38, SLC25A3, CENPU, LRRC45, GNPNAT1, MRPL39, BRI3BP, ATP6V1G1, CEBPZ, PAIP1, MCMBP, SCD, NUP153, ENC1, ANLN, CYCS, SLC25A10, ANAPC11, RPL4, H2AZ2, AAAS, NIPSNAP2, CKAP5, FERMT1, PLOD3, KIF11, EHMT2, TMEM97, ASNS, MMADHC, HNRNPL, PDCD10, LYAR, HMBS, SNRPD2, MEX3D, DCAF13, LYRM1, CUL4A, COX6C, SUCLA2, TMEM14C, TBC1D4, PATZ1, EIF2A, MRPS16, COA7, RPL24, ARHGAP32, IMP3, MYO10, CPSF1, MRPL32, TIMCC, PACSIN2, PIGU, YWHAZ, C19orf53, PSMD7, GNB2, TEAD4, RFWD3, SMC4, GZMB, VPS25, NOL7, COPRS, M6PR, PRPS1, BUB3, RBCK1, GLUD1, ITIH2, SSU72, PTGES2, OLA1, AIMP2, USP10, QTRT1, TMUB1, MRPS26, NFU1, GPX2, H2AX, RPL27, ATXN2L, DDX54, TFAM, SCAMP3, LSG1, MAZ, PTDSS1, MRPS5, MYBBP1A, KRTCAP3, RPS18, ARMC1, ZDHHC12, DDRGK1, LDHA, POMP, FKBP1A, FAU, GON7, AIMP1, ACP1, AIFM1, SLC27A2, MRPL45, RPS12, ATG5, KIF4A, CD320, EPOP, EWSR1, PATL1, BSPRY, GMNN, HNRNPA1, YKT6, NR5A2, TBCA, POLR2J, PRR7, COPG2, C17orf58, DUS1L, CDK1, TMEM209, RPA1, RHNO1, PSMB6, TM7SF2, ZNF622, ZNF581, PYCR2, MIX23, PEMT, HSPBP1, HM13, MACROH2A1, CBX4, CLNS1A, TTYH3, STMN3, DLGAP5, PDZD8, KHDRBS1, DEPDC1B, MANEAL, MCM6, SNRPA, MAPRE1, SCML1, MSI1, HSBP1, TARS1, PHB2, HNRNPR, HNRNPAB, RABL6, CAD, FOXRED2, EIF3E, PTPRA, BOP1, YWHAQ, MKI67, AP1S1, SLC25A15, NCAPH2, VPS36, ADISSP, EIF3H, TOP1, LONP1, POLR1D, RPN2, ATP13A3, HMMR, SLX9, SMS, MAN1A1, ARMC6, NUDT5, UBE2T, SLC35B1, KDF1, EFNA4, NEK2, TCOF1, RDH11, TOMM34, CPSF3, RHEB, RPA3, HNRNPM, COX7A2, UQCC3, MRPL4, RPS7, RPL19, RAB20, NASP, GIPC2, RPS16, MRPS33, EMC7, TRIAP1, PPIF, PROSER1, GPX4, SLC25A1, CMTM6, NUP205, MCM8, TTI1, NOP58, TPX2, PPAT, BRIX1, NCBP2, ATP5IF1, UBA52, PPM1G, TGDS, TPT1, FDXR, ATP5PF, TMEM126A, CCDC124, MAIP1, CLDN2, NABP2, MCM2, DCPH1, MPHOSPH6, UBE2S, TOP2A, SRM, GPS1, TAF9, NCAPG2, ACAT1, NTHL1, TLNRD1, IPO5, FAM162A, TPRKB, SF3A2, RPS15A, RPS19BP1, ACTR1B, CEP55, STRA6, RNF6, GAPDH, SOX12, NOP56, APEX1, PSMB10, PEX3, FARSA, TP53, TRIB1, PNO1, ILF2, DYNC2I2, TSEN54, PTBP1, BUB1, MED1, EIF2AK1, SMARCD1, DNAJA1, ZNF664, PGAP6, TONSL, RPL39L, FASTK, ZNHIT2, TPD52L2, PGP, PGAP3, CIAO2A, SORD, TYMS, TMEM201, CDC37, RPL37, POLR2I, PCED1A, MCM7, DSN1, CACYBP, KIF23, RANBP1, RAB15, TUFM, CHCHD3, STOML2, GOLIM4, SRSF3, CNOT11, PAXX, THOC6, HACD3, SDHB, MRTO4, MAD2L2, BAX, TRAP1, GATM, SRSF6, LGR5, MRGBP, CREBZF, NADK2, HSD17B10, RRN3, MED30, MRPS15, PSMD11, SUB1, POLR2H, PCYT2, TIMELESS, RBM14, SSBP4, PRPF4, MRPS9, JPT2, POLR2K, MRPL34, SHMT2, TCF19, C6orf15, YBX1, ESF1, B3GALT6, ZNF703, DNPH1, LRFN4, KLF16, LRPPRC, ABHD12, GSTK1, ZMIZ2, MTIF3, MRPS34, PM20D2, ELOB, ATIC, HES6, DCTPP1, DRAP1, AK2, NUDT15, GTPBP6, MICB, METAP2, MRPS23, TP53I3, CCDC86, SMARCB1, CHKA, PSMG1, ERI3, GTF3A, UQCRC2, ID2, CENPN, KAT2A, RPL30, PSMB1, POLD2, HSPE1, AMD1, TFB2M, IVNS1ABP, PRKDC, SKA3, PMPCB, RNF126, DNAJC15, DDX18, SLC4A2, H2AZ1, CXCL11, SLC1A5, PABPC1, HGH1
